Gene lists read by software from the paper's tables and supplementary files (Rummagene). Names were converted to human gene symbols, whatever the organism studied; row order is not kept.

Genes (19): ABCD1, ALS2, ATL1, ATXN3, BSCL2, CAPN1, EXOSC3, GBA2, KIF5A, NPC1, PCYT2, PNPLA6, SLC33A1, SPAST, SPG11, UBAP1, VPS37A, WASHC5, ZFYVE27
Column: fnins-13-01311.nxml--Human_genes

Paper: PMC6914767
